Paper: PMC7240924
Gene lists read by software from the paper's tables and supplementary files (Rummagene). Names were converted to human gene symbols, whatever the organism studied; row order is not kept.

Column: 12863_2020_Article_859.nxml--Unnamed_6
Caption: scanned for clusters of SNPs showing frequency differences of >20%. Twenty eight regions on **1**  Potential QTL regions for ascites syndrome based on WGR in the REL lineGenes within RegionAPLD,GPRC5A,HEBP1,FAM234B,GSG1, EMP1,MIR6581CAB39LPDS5BAASDHPPT,KBTBD3,MSANTD4DCUN1D5,MMP13,MMP10,MMP3,MMP7,BIRC2SAMD9L,HEPACAM2,VP50PLCL2CNDP2,FAM69CCDH19CA2CPQ**RYR2RMND1SCAF8OSR1GRID2DDTNFR23, CARSSPTBN5ABLIM1TJP1LMTK2,BHLHA15,TECPR1,BRI3,BAIAP2L1, NPTX2PXDNL,PCMTD2LRRTM4RAMP2,WNK4,COA3,BECN1,PSME3,AOC3, G6PC,PTGES3L,RPL27,IFI35,VAT1,RND2TIMM44,HNRNPMPDE4DZSWIM6,KIF2ASLC24A2
Genes (16): CDH19 SPTBN5 CAB39L ABLIM1 LRRTM4 PDE4D PLCL2 SCAF8 PDS5B CA2 RYR2 GRID2 SLC24A2 TJP1 OSR1 RMND1
